Paper: PMC8026193
Gene lists read by software from the paper's tables and supplementary files (Rummagene). Names were converted to human gene symbols, whatever the organism studied; row order is not kept.

Column: jciinsight-6-143058-s051.xlsx-Supplemental_Table_2-Supplemental_Table_2_The_list_of_70_genes_analyzed_by_tNGBS_in_this_study
Caption: Supplemental Tables 1-5
Genes (9): BDNF, CCL3, CCL4, CCL5, CCR4, CCR6, CCR7, CD14, CD274

Column: jciinsight-6-143058-s051.xlsx-Supplemental_Table_2-Unnamed_1
Caption: Supplemental Tables 1-5
Genes (9): CD3E, CD3G, CD40, CD44, CREBBP, CSF1, CSF2, CTLA4, CXCL1

Column: jciinsight-6-143058-s051.xlsx-Supplemental_Table_2-Unnamed_3
Caption: Supplemental Tables 1-5
Genes (7): IFNG, IL10, IL17F, IL1A, IL1B, IL1R1, IL2

Column: jciinsight-6-143058-s051.xlsx-Supplemental_Table_2-Unnamed_4
Caption: Supplemental Tables 1-5
Genes (9): IL21, IL22, IL2RA, IL33, IL4, IL5, IL6, IL7R, IL9

Column: jciinsight-6-143058-s051.xlsx-Supplemental_Table_2-Unnamed_5
Caption: Supplemental Tables 1-5
Genes (7): LIF, MALT1, MAPRE2, MMP1, MMP13, MMP3, PDCD1LG2

Column: jciinsight-6-143058-s051.xlsx-Supplemental_Table_2-Unnamed_6
Caption: Supplemental Tables 1-5
Genes (6): RUNX1, S100A6, SERPINE1, TNF, TNFSF10, TOLLIP

Column: jciinsight-6-143058-s051.xlsx-Supplemental_Table_5-Supplemental_Table_4_List_of_fluorochrome-conjugated_antibodies_used_for_flow_cytometry_analysis_in_the_Supplemental_Figure_1
Caption: Supplemental Tables 1-5
Genes (7): CD14, CD19, CD4, CD8A, IL3RA, ITGAX, NCAM1
